Paper: PMC6433981
Source: Rummagene, which extracts columns of genes from supplementary tables. Genes are given as human symbols even where the study used another organism, and not in the table's order.

Column: Table_1.XLSX-Sheet1-Symbol
Caption: “heavy” dimethyl (Chen et al., 2012). The full list of proteins identified are provided (**Supplementary Table S1**)  Click here for additional data file
Genes (80): COL6A1 LGALS1 FLNB LOXL3 MSN PLOD1 FLNA PPIB H2AX PGAM1 PCOLCE HSPA8 PLOD2 FBLN1 CTSV GPI CLTC TAGLN2 HSP90B1 PSAP GPC1 SPON2 RELN HSPA5 PDIA3 CTSD VCL HSP90AA1 NME2 YWHAZ MMP19 HTRA1 AKR1B10 MMP3 CTSB MFGE8 BGN FN1 PLEC OAF CSF1 KPNB1 CAND1 P4HB DAG1 ACTR3 PRDX1 CTSA SPARC VIM SERPINE2 TPP1 TCN2 GLB1 LDHA NUCB1 SERPINF1 ALDOA GAPDH MYH9 GDI2 EMILIN1 SPP1 CSPG4 ACTN4 CST3 HSP90AB1 PGK1 ASAH1 TUBB PAFAH1B2 CDH2 EEF2 COL12A1 LGMN TIMP2 MYL6 COL6A2 SERPINE1 SOD3
